Paper: PMC7471477
Gene lists read by software from the paper's tables and supplementary files (Rummagene). Names were converted to human gene symbols, whatever the organism studied; row order is not kept.

Column: 41401_2020_Article_377.nxml--Genes
Caption: values over 1 and P-values lower than 0.05, which are listed in Tables 2, **3**  Statistical analysis of 14 differential metabolites from the comparison of model versus SA in serumFASNAKR1B1LDHAL6AAKR1A1DHODH;UMPSPPAP2A;PPAP2CENPP2
Genes (5): AKR1B1, ENPP2, AKR1A1, LDHAL6A, FASN
